Source: Rummagene, which extracts columns of genes from supplementary tables. Genes are given as human symbols even where the study used another organism, and not in the table's order.

Genes (6): CCL2, CCL5, IFNG, IL6, JUN, TLR4
Column: v1.xml-TABLE_1-Target_proteins

Paper: PMC13759726
